Paper: PMC12596662
Gene lists read by software from the paper's tables and supplementary files (Rummagene). Names were converted to human gene symbols, whatever the organism studied; row order is not kept.

Column: mmc1.pdf-12-Gene
Genes (18): CXCL8, CXCL5, IL11, IL27, CXCL3, CXCL2, LIF, IL6, PPBP, IL11RA, CNTF, B2M, OSM, ACTB, CXCL6, CXCL1, HPRT1, SAA1
